Source: Rummagene, which extracts columns of genes from supplementary tables. Genes are given as human symbols even where the study used another organism, and not in the table's order.

Genes (9): FOLH1, PDLIM5, HPN, NELL2, CFD, ERG, AGR2, AMACR, EPCAM
Column: 1752-0509-2-10.nxml--Symbol
Caption: terms of their synergy I(Gi, Gj; C) - [I(Gi; C) + I(Gj; C)] (the **2**)  Ranking of gene pairs by synergyEEF1B2FTLHLA-DPB1YWHAQUQCRHUBCSNRPBZNF146EEF1DSLC25A6RPS15RPL5HLA-DRB5KPNA4GAPDHMCL1RPS19PCBP2NCL

Genes (19): RPS19, SNRPB, KPNA4, ZNF146, RPS15, SLC25A6, PCBP2, NUCLEOLIN, GAPDH, EEF1B2, HLA-DPB1, RPL5, YWHAQ, UQCRH, FTL, HLA-DRB5, UBC, EEF1D, MCL1
Column: 1752-0509-2-10.nxml--Symbol_2

Paper: PMC2258206
